Paper: PMC7354702
Source: Rummagene, which extracts columns of genes from supplementary tables. Genes are given as human symbols even where the study used another organism, and not in the table's order.

Column: REP-19-0539.nxml--Gene_ID
Caption: PCR Detection System (Bio-Rad Laboratories). The PCR conditions and primer sequences are described in **Table 1**  Primer sequences and qPCR conditions used to assess the gene expression of ATF4, HSPA5 and DDIT3, GAPDH and B2M were used as housekeeping controlsATF4HSPA5DDIT3GAPDHB2M
Genes (5): ATF4, B2M, DDIT3, GAPDH, HSPA5
